Gene lists read by software from the paper's tables and supplementary files (Rummagene). Names were converted to human gene symbols, whatever the organism studied; row order is not kept.

Genes (29): SLCO2A1, ITGA6, LOXL1, IL33, SCN1A, EPHA5, F7, FCGR2B, SERPINB8, GAS6, GPX3, DPP4, CD5L, ARG1, TENM4, EDA2R, LBP, GARNL3, SGK1, LDHD, AGAP2, DAPK1, SLC4A4, OMG, CYP27A1, SELENOP, MIGA1, TBC1D9, TNFRSF9
Column: 13046_2022_2584_MOESM24_ESM.xlsx-Table_S5b-Unnamed_1
Caption: factor receptor superfamily, member 9 have direct roles in the immune system (Additional file **24**)  Additional file 24: Table S5. (a) GO biological processes of Overlap36 genes. (b) Correlation of Overlap36 genes with PCSK9 expression in SKCM tumors (n = 433) within the TCGA PanCancer Atlas dataset

Genes (2007): STARD4, CLK4, VPS18, ADTRP, PTN, PLA2G15, CCL20, FCRL6, POGLUT3, ALCAM, ADAMTS2, TRIM23, POU6F2, SLC26A7, RENBP, NT5M, PCDH17, RSL24D1, APOC4, SCD, FN3K, DDX10, BIRC3, LIN28A, PRODH, SMC5, LHFPL2, GAS7, MAML3, GAPDHS, ASB11, TNFRSF21, TMEM130, GSE1, MTCL1, RPL17, PGBD5, AP5B1, ATG2A, CCDC82, ERBB3, UFM1, DOK1, ID2, SEMA6D, ABCA6, COG3, GALC, PCDH18, SUN3, UROS, HIVEP3, ALKBH8, CANX, TKT, ZNF234, NIPAL3, MAG, TTC14, VCX3A, CD82, HAO2, SCRN1, DNAJA4, TMEM236, PREX1, MAPK4, UROD, OSBPL6, ZNF518A, TSFM, SLC44A5, POLI, FHL2, SLC25A21, BCAT1, HNF4G, GORAB, BAIAP2L2, PHEX, WBP4, ANO10, FBXL17, ZDHHC20, RNASEH2A, PCDHB12, UQCR10, CAMK1G, GPR174, PCDHGC5, MGAT4C, B4GALT6, SLC1A3, CCDC171, RAB17, HACL2, COLEC12, TPTE, CNTLN, HECTD3, TBC1D16, MARCHF1, CCDC102B, VIT, PIK3CG, ST8SIA4, RAPGEF3, EMP3, BRI3, ZBTB44, SAMM50, CUZD1, FGF1, TMEM47, PPP1R9A, HOXC13, PIERCE1, TMEM71, LRRC17, CETP, SLC18A1, GAGE8, MSR1, SCAMP1, XRCC4, ADAMTSL3, TOLLIP, HHEX, ACVR2A, SNRNP25, LPCAT2, KIAA0040, TPM1, NEXN, VEZF1, KMT2E, BMX, RB1, VEZT, MEGF10, FRMD6, AURKB, NCMAP, MICAL1, DEPTOR, TRIM62, CSGALNACT1, KIF13A, RRAGD, DYRK3, FCHO2, NEK7, ENPP6, RHOT1, STK31, PRR5-ARHGAP8, NLRC4, EDN3, AASDHPPT, MT1H, PRSS23, VSIG2, KREMEN2, RHCG, MLPH, CD46, RILPL1, ITPRID2, LAMB1, BIRC2, CREBRF, UQCRC1, GSTP1, CNST, TMEM98, FSTL4, SOSTDC1, AKR7A3, NHSL3, AK1, DMRTA1, CERS1, CADM2, DENND1B, SLU7, SLC16A7, PWWP2A, SLC39A10, ASS1, NRK, HMCN1, CERKL, HS3ST5, CLEC2L, AKAP6, TET1, HIP1, FBXO32, GPR85, VNN2, BMPR1B, LOXL3, PTCH1, CHURC1, ARL15, TPCN2, POLK, ATP6AP1, ANKRD39, WBP2, BCO1, PTPRG, CLEC1A, NAIP, DPY19L4, RAB32, ZNF512, GSDME, TLR2, TTYH1, PKLR, SCAPER, NME4, TMEM138, RGS5, TACR2, FYCO1, CENPV, POLE4, BIRC7, AHNAK2, ADGRL3, CYP4X1, MDM4, MYLK, GYG2, CLEC18B, OAZ3, BBS2, GABRR1, GABRA3, ZNF80, FZD1, TP53INP2, JMY, NBEA, KIAA0930, SENP7, FANCL, PMEL, ACSL1, DICER1, DSE, ADAM28, COQ10A, GDNF, SYT2, VCX3B, ATP2B1, IGIP, NKAIN2, PPP2R2B, UBE2C, MBNL3, HCN1, BMF, RHPN2, LRATD2, NIPBL, CARD8, DEXI, SLC35C1, ESRP1, NAALADL2, PGP, P2RX7, GRAMD2B, PMPCA, ZNF260, VAT1, SPDL1, ELAVL4, PKIG, HPGDS, SPATA6, TUBB4A, SNCA, CAB39L, GPX1, CNTN6, SLC7A4, MAML2, PGM1, AGMO, TM6SF1, GBA1, LARS1, ADGRG2, ATP6V0B, ALDH8A1, SLC25A48, RNASEH2B, RUBCNL, NTN4, GRTP1, STXBP1, ACO2, ANKRD10, SEMA3D, FBN2, SOX30, ITGA6, ANKRD46, GAP43, ADAMTSL5, LGALS1, SCN1A, LRP2, STK33, PLEKHG4B, DCSTAMP, KCNAB2, EIF3C, NOVA1, MAP6D1, EDNRB, S100A5, CTSE, SLC3A1, SERPINA3, SSBP2, ZBTB1, ZNF618, SCG3, TMX4, GPR150, SERPINE2, ZSCAN16, CREB5, ZNF235, PCYT2, SDHD, GAD1, ANXA1, EYS, ABCA8, ANO3, ITGA1, OGT, CNNM1, SLC25A39, NYAP1, TBCEL, HSD17B14, PSIP1, THOC1, MSRB3, ZNF41, PAK4, LACC1, GABRR2, ITGB3, S1PR2, HSD17B13, GPR61, CCDC24, LRRC52, CD1D, ZFHX3, EVI2B, RSPRY1, PIK3CD, CREB1, SLC7A8, PURA, SMAD7, FZD4, AP2S1, SH3TC2, FGL2, SREK1IP1, ITIH6, VPS53, PLK3, GFOD1, ATOX1, EVI2A, SMCHD1, PRDX1, PRICKLE1, FCGBP, PCDHB6, FREM2, PHF6, CCDC122, UAP1L1, SCUBE1, HMOX2, MANEA, KIAA0753, TRIM5, RGS20, GYPC, SLC30A2, SLC40A1, IGSF6, MYO9B, KIT, ABCA3, TBXAS1, TULP3, RNF44, SLC25A30, FBXO27, SYNM, CNRIP1, NPM2, TESK2, PLAC1, TANGO2, TLE4, B4GALNT4, ZNF548, ADAM17, ST6GALNAC5, AFTPH, TUFT1, MFSD12, ZDHHC16, S100A11, MED4, YPEL2, RHOU, ASIC3, METTL1, CASP8, GRIP2, TGFA, HES2, SGCE, TIAM2, GPALPP1, FLYWCH1, KCNJ11, MMP24, MATR3, ARAP3, ITGAV, ZNF397, SMYD1, CWF19L2, LEPR, STARD13, JRKL, AGPAT2, SERPINA5, STON1-GTF2A1L, JADE1, TASL, KBTBD6, GLS, BDH1, SLC16A12, TRABD2A, UQCC5, NPW, KDM4C, KLHL8, PABPC4, SLC4A8, AUNIP, TANK, LAMA2, PCDHGA2, FSIP1, FAT2, RBMS3, EIF3E, MTURN, CYP27C1, MAP3K1, PRDM16, LAMA4, ANKRD30B, SLC10A7, BPIFB1, DYNC2I2, PPFIBP1, KLHL13, ELSPBP1, CPED1, LZTS1, DAB2, RASD2, EPHB3, TENT2, NOG, F5, LGALS3, CSAG2, ZNF33B, KCP, CDADC1, TMT1A, SULT1C2, IGDCC4, PAN3, UCK1, GSTM4, TNFRSF14, PGGHG, ADCY2, CXXC4, NCCRP1, TCF4, DOCK11, SPRED3, PRTFDC1, DNAJC1, HOXA2, FCGR2A, AZGP1, ZNF202, ITM2B, CASD1, FLT1, PCDHA6, PIK3R1, MAMDC2, ITGA10, PSMA8, DLX6, LIPE, RAB27A, SNAI2, SLC6A17, FOXR2, NECTIN3, MRPL37, MPZ, HPDL, HID1, CT45A1, KCNA3, TUBB8, BACE2, WLS, SLC7A5, IL12A, SLC26A2, SVIL, ZNF195, ATP8B4, CD28, PARVB, STK3, ZNF711, PMP2, SLITRK1, LPAR6, CAAP1, FOXD2, SAMD12, TRAM2, TNFSF13, FAXDC2, HAPLN1, RCBTB2, ARL9, RARB, SSX1, RBM44, NPAS3, KANSL1L, SLC15A2, MCAT, SKIL, GAGE1, ARHGAP8, SCARB1, JAKMIP2, ACER2, BAGE, NXF2, GTSF1, CPTP, PTPN23, ALG3, FAM169A, NFIA, MBP, CRB1, RAPGEF6, KRTCAP3, VEPH1, RAB20, HES4, NKAPD1, TMEM147, SNAPC3, PPP6R3, ADAMTS9, HOOK3, HSD3B7, GLIPR1, GLCCI1, LAGE3, FCGR2C, FAM47E, TRIM58, MACROD2, LIPC, CPE, PAK6, SIRT1, UNC80, PHACTR2, ITGA2, RNF170, SOX11, FOXM1, CPEB3, TMEM139, TRERF1, KDM1B, TGDS, EFNA5, KHDRBS2, ELOVL2, TPT1, GARRE1, GLRB, GNG2, TRPM1, KCNIP1, RECK, GFRA2, CAPG, VCX, FLRT3, UTP23, TGIF2, MEOX2, ANKRD9, BLOC1S3, AMOTL1, DLEU7, PCDHGC4, ITGA7, ATP8B1, XIRP2, USP47, TRDMT1, AR, SYNE3, LUC7L3, PXDN, LY75, RPGRIP1, ABCD2, IMPA2, MSANTD2, ZNF181, CT45A3, SESN3, THSD1, GMPPB, GRIA4, WNK4, LRRC69, MAGEA4, OLFM3, PLGLB2, GPRC5A, CT45A5, ONECUT1, PADI3, PHACTR1, ACTG2, ENPP4, MC1R, JRK, SHB, FAM135B, SERINC3, BMP6, RFTN2, SPECC1, ATP6V1F, PDS5B, CDK19, MED15, CHCHD6, PINK1, GPR34, TPPP, CYB5R1, FREM1, CLCN7, NR1D2, NELL1, CCP110, SCN3A, DERA, AKAP5, BLVRA, HEPN1, RESF1, ROCK2, SPRY4, MYEOV, MT1F, GPR143, DHDH, SIRPA, ARSJ, PTPRS, PEG10, DAB1, LMBRD2, TCF12, HPSE2, CREG2, ATPSCKMT, DIPK1B, CFI, CSNK1G3, PXYLP1, GCNT1, RNF138, GRPEL2, CABP4, RAB39A, SCAF11, DEK, COBL, KRTAP19-1, RBKS, SRFBP1, CDC42SE2, RNF180, GPR3, TRAPPC13, CYP27A1, ASF1B, PCMTD2, KY, EED, HMGA2, OTX1, MYO1D, PHF14, FAM3C, SORCS1, TAF1D, EPHA4, IPO11, RDH8, TANC2, UBXN11, SAMSN1, LAMA1, CPD, MORC3, TBC1D3B, KHDRBS3, FAM76B, TJP1, TMEM150C, ANGPT1, IGFBP2, PTGER4, SEMA4D, RCAN2, PJA2, GPR141, ZCCHC10, CPT2, OCLN, POU3F2, FAM186B, RUNX3, FKBP5, WNK2, RBPMS2, PCF11, BATF2, ITGA8, SCN7A, FAM131A, ST7, SNTB1, DPYSL4, ARSG, RFX8, MLIP, PCDH7, MME, PCDHA7, EMB, YES1, PRUNE2, ENTHD1, APC, TINCR, CABLES1, LBR, SNX18, ELF2, LRAT, EIF4EBP1, F8A1, DENND3, SLC25A1, FBXL3, DDX6, ELL2, BOLA3, CFH, CDK6, CEP170, CADM1, ENOX1, SCHIP1, SMPD1, FOLH1, CNTN4, NANS, PCDH1, ASIC4, DPYS, HNRNPH1, TUBB4B, DLG4, GBP3, CHML, TLE2, SPATA31C1, BAIAP2L1, CHRNA3, ARFGAP1, TMOD1, TTYH3, GDPD5, SLC3A2, USP44, CLMN, DOCK8, TSPAN7, PTPRZ1, ZNF771, B3GAT2, GALNT5, GPD1L, RGS4, ST8SIA5, PDE6A, DNAH9, EIF2A, STK32C, MNMIP1, ICE1, PNMA6A, FOXO1, IP6K3, SEMA6A, PSD3, IL13RA2, PCDHGA9, HOXA3, ACADS, PRRT4, PAPSS1, SPRED1, ZFP62, F2R, RAB3B, GOLPH3, SYNC, FAM13B, PLSCR4, ZNF45, TRIM9, ACOT7, OR7C1, AK4, NPAS2, ALDH1A3, GRIK4, OTULINL, LRRTM1, MBD5, HMGB3, PDE1A, POPDC3, ZNF146, SNCB, GABRG2, THAP2, NAPEPLD, BMP7, GABRA5, MTREX, SLIT2, NEGR1, KBTBD3, SULT1C4, NOSTRIN, IL15, TMEM151A, ISM1, NEK3, CALCRL, MOG, SLAMF9, FOXRED2, DPP4, HEBP1, GRM7, SPHK1, ANGPT2, CACNA1D, PCM1, MITF, TBC1D2, BCL9L, SLC12A1, KCNT2, CUL5, RAMP1, TECPR2, SLC5A3, RANBP6, HGF, KALRN, CCNO, UBB, LARGE1, RRM2B, PCDHA12, CA8, TTC39C, PRR16, QKI, IFT27, XRN2, SEPTIN11, NAXE, SLC35F1, SEPSECS, SOX9, PCDHA1, CCDC80, TTC21A, RAD54L, CTSV, DOK6, SLC6A8, CCDC68, PCDHAC2, ZNF138, UCHL1, HROB, FURIN, SLC5A9, RBM7, DISP1, GULP1, MB, GASK1B, ATP1B2, ARSK, DGKB, STARD10, GPC4, SH3TC1, GALNT4, OR2C3, ADGRL2, TFF3, CWC22, CTNNAL1, REV3L, VPS13B, EFHD1, GPR65, LONP1, APPL2, GPR161, GDF1, PMFBP1, HAND2, MS4A7, DAPK3, NFATC2, SREK1, PTRH1, HELZ2, ZSCAN30, CEP350, NSUN6, TRPM3, PHYHIP, COL4A3, DENND4A, ZNF860, NEDD4L, LAMC1, TROAP, FLRT1, FAM124A, NRXN1, POC1B, RTN1, CD33, CX3CR1, ZEB1, MYO5B, PCDHGA6, RBM27, IL27RA, EPN2, KCNH1, NR0B1, GPR82, MSTN, MAD1L1, DUSP6, KAZN, PLAC8L1, NAT8, ZNF75D, PTPRJ, ADAM9, TPBG, CCNG1, TET3, NKAIN3, ZMYM5, IPO8, MEF2C, TRAPPC2, THAP1, HCFC1R1, ATAD2B, EFHC1, IL6ST, SLC35F6, FUT3, NGFR, LRP1B, TGM5, OXR1, LHPP, KBTBD7, ZMYM2, RAB36, SAMHD1, MBNL2, CYB5R3, LGR5, MAP3K6, SOX2, LMBRD1, ATG4D, AKT3, CETN3, FHL3, GSAP, SMCO3, CRTC3, EPHX1, TAF7, DCHS2, CHRFAM7A, MEF2A, PCDHGA5, TNFAIP8, PLPPR2, PITRM1, PDK2, TAF7L, ABCB5, MXRA7, TSKU, CDC25A, MAK16, RSBN1L, ADGRG1, GAGE12D, ARHGAP42, KMT2A, GYPE, LIMK1, DUSP10, MAEL, N4BP3, SACS, ALDH1L2, IRX3, STAU2, TLR4, GAGE2A, COMMD4, GABPA, SORD, ERRFI1, ATP11C, SLC27A4, EPC2, ITPRIP, GPR157, ZRANB2, UPP1, CKB, GLMP, BTBD3, MLC1, ZNF107, FBXL13, NR3C2, PRDM7, METTL4, BEAN1, TRIM52, ZNF776, KLHL14, TMED5, NDUFB1, ENDOG, CLDN11, TOR1AIP1, TMEM135, AQP2, UTP14C, EN2, PLEKHS1, DPYSL2, PRRG1, RAB39B, CCDC141, SGMS1, SLC24A5, LMO7, ZNF670, GALNT8, FBXL7, MLXIPL, CRHBP, PLAGL1, NQO1, E2F5, MGP, JAK2, P2RY1, HMGB1, SDC4, NCAM1, ADCY8, KNDC1, UBLCP1, ZBTB35, ANKRD49, RASD1, WIF1, CLIC4, TUBE1, ZC3H12B, CRYM, DUSP23, MFAP3, PDE10A, NCS1, SLC5A10, CES1, MAST1, GRIK3, ACTBL2, COL4A5, CRTC1, ABRAXAS1, S1PR3, BDNF, ARHGAP25, MSANTD4, CNOT8, CNOT6, SDK2, AFAP1L2, GNAL, PCDHB8, B3GALT2, PLAT, E2F2, PLEKHB1, L1CAM, CDC16, GLRA2, TSC22D3, CYBB, PPP1R12B, HAGHL, ABCD1, BMPR1A, PLCB4, RIPK4, VPS36, SLC16A6, DIPK1C, SOCS5, GAGE2B, COL8A1, SCML2, SYDE1, TMEM141, TMEFF2, HRCT1, ACOT11, CD200R1, RAPGEF4, TTLL12, DNER, NFE2L3, SMAD5, LILRA1, VNN1, CBR3, RAD50, MAGEA1, GPR155, CFAP61, RAD21, N4BP2L2, GDPD1, TYRP1, ALOX15, SERTAD2, GOLM2, APOLD1, EZHIP, SDC2, ART3, ZDHHC15, PLPPR1, LIMS1, TXK, PDE1C, BICDL1, BORCS5, PLCD3, CHRM1, SLC1A2, PDZD2, HES6, SLC2A12, ST6GALNAC2, TBC1D4, IPO13, HECTD2, LIN7A, CDC50A, NAA16, ALK, TIA1, AKAP12, LRRC7, GYS1, QPCT, SORL1, TMEM177, GAGE12J, CTSK, RHOBTB3, CYP1A1, PRR4, RASA3, ZNF92, BTN2A1, NUP93, ADAM19, OR7A5, PAGE2, NFXL1, CDK2, GLB1L3, ITIH2, SLC1A4, MYOC, OFD1, NDP, KCNC2, CCDC126, OTUD7A, PDGFA, EEIG1, PCDHA9, SEPTIN3, SH3PXD2B, ADGRD1, IGSF8, TM4SF19, RFLNB, TXLNB, ZNF292, TOM1, UBAP1L, GCC2, GUCY1A1, PRH1, ELAPOR2, CDK14, NMRK2, ANO7, SLITRK6, TMEM59L, ST6GALNAC1, TFAP2A, MYLK3, HSPA13, FGD6, ADAM11, CDIP1, SLITRK2, ARFIP1, MRPS2, KCNMB4, HSD17B3, SPRY2, PARD3, ANKRD12, KIF2A, INTS10, ARHGAP18, LPGAT1, TAPT1, PGAP1, SLC49A4, CCDC112, BTBD6, DPP10, CLDN2, WHRN, MMP16, DPF3, EVA1C, RIOK3, PRKCI, MRC1, ATP6V0C, GPC3, SYT17, GRIA2, PLXNC1, PLCE1, FMNL2, CRYZ, SIGLEC16, LRMDA, UNC5C, TRIM63, MSH3, MT1G, NDUFA13, FNIP1, RCSD1, PCSK9, DUSP15, RNF43, CD226, DMD, GPR12, MCF2L, AVPI1, CLDN14, RBFOX2, ITGA4, ORC1, CIT, SHROOM3, EEPD1, GCNT3, SP4, FADD, PEBP1, RIN2, NDUFB4, CAVIN3, DDX21, AKAP9, RCCD1, MIA, ANKRD23, NDUFAF3, LGI4, TBC1D7, DNAJB1, MCF2, BHLHE41, TNFSF4, REEP4, PICALM, ARK2C, SLC19A3, RTN4R, GLP1R, AXIN2, RAB38, MAGEA9B, BACH1, QPRT, LRRC43, RASA1, SORBS2, LOC100533997, AVPR1A, TTYH2, GRIA1, NAV2, RGS10, RTL8C, AHR, IGSF1, CYB561A3, HBZ, MAST2, PNLIPRP3, FNDC3A, CTTNBP2, RASEF, HPN, FMN1, TTC39A, EPHA6, ELF1, CSRP2, PSEN2, PALLD, PHKB, TF, H2AJ, OGDHL, KIFAP3, LIN7B, POU3F1, OCA2, ARHGAP12, ATP10A, AGPAT5, PCDHB11, EXOSC1, TFAP2B, SLC27A3, GGTA1, RBL2, KCTD12, SCN9A, ZNF507, IFITM2, SEC13, FOSL2, TPRN, CCDC7, PTGES, PPM1H, SMARCAD1, SH3D19, RPS6KA3, PDE8B, CRIM1, IGSF21, ENO2, CDK4, COL11A2, CTSL, FUT8, TRAPPC2L, SLC38A9, ZNF248, ZWINT, TRIM13, CD200, LSS, UPK1A, ID4, ATRX, SPTBN2, ANGPTL6, ARID4A, PCDH15, TENM1, SELENOP, FARP1, ZNF678, ZHX1, AGGF1, NMUR1, PREX2, ANKAR, STRA6, PIWIL4, IFI27L2, SEC14L2, ATP6V0D1, SIRPB1, CDH3, USPL1, TLR7, NAA10, CSPP1, LIFR, WIPF3, PCDHAC1, SPATA12, DLL3, DDT, ADAMTS6, SNX8, ITGB1BP1, SPAST, MIB1, ZNF286A, C1QL4, DYNLT4, CNR1, ARID4B, SSC4D, CHRNA7, SLC66A1, KCTD20, RGS18, SHISA7, ECM1, VPS13C, FLI1, BDP1, SMURF2, NUDCD1, IL1RAPL2, LEPROT, GPR137B, VAT1L, QDPR, PACRG, CCDC121, TBC1D3G, GBP7, NQO2, SEPTIN7, LVRN, DCC, CEACAM21, ILKAP, MRE11, FOXA3, SYT5, PDE7B, SPACA3, RCVRN, SGK3, PPWD1, BRD10, GABRP, PIP4K2C, NRP1, VAC14, TYR, OLIG2, PTPRU, PAX6, LDLRAD4, ACTL10, RRP1, TMEM41B, GABRB2, MIA2, DOCK4, ARHGAP15, ABHD6, ERICH3, SEMA3E, ARRDC3, GALE, NR4A3, SLFN11, GRM5, BEND4, FADS2, GALNT2, MGAT4A, YAP1, CEP57, ZNF250, KCNK15, SH3RF1, RPS6KA6, KCNK5, CHD9, NRAP, PTPN12, KCNN4, NDST3, SLX1B, PCDHA11, CEP126, LRRC1, RPL26, WDR36, CCSAP, CAMK2N2, EFHB, WDFY2, CAPN3, RAB5B, IRF4, IL31RA, PPIF, RNF175, ELF4, CMTM1, ASAP3, RNLS, BTG3, MGAT5B, PGM2, OCEL1, TUBB3, USP25, ANKRD50, GIN1, PLCXD3, BPI, TOB1, RFX3, RGS6, PADI1, NETO1, LPAR4, H2AZ1, SLC38A8, THRB, CFAP300, AQP6, ZBTB46, SUPT20H, TECTA, RUNX1T1, ITPRID1, PRR5, GPBP1, MYO3B, FGF2, SNTA1, GSTO1, KLK4, ADGRV1, PFKP, PCDHA8, GLCE, RPE65, ADAM22, MYO3A, PAFAH1B2, SOX10, UBXN2B, PPP4R3B, CLCC1, PELI1, MAT2B, CAV1, TRPM6, CAMP, CSTB, RFPL2, CDH19, AKR7A2, BAG4, VAMP1, GLA, NLRP4, PLCB1, TNNI3K, CLINT1, CSMD3, CREBZF, SLC7A2, CWC27, CBX5, MRGPRX3, ING4, ARB2A, POGLUT1, NFATC1, TRPV3, ZFC3H1, RO60, MAP2, EDIL3, CCDC146, BTN3A1, C1QTNF3, MYOT, ANGPTL2, SPATA6L, TNN, CASK, WIPI1, TUBA3C, HTR7, GOLGA7B, WFS1, NTM, ST6GALNAC3, BCL2A1, CRLF3, TAF1A, LHB, LONRF3, ACCSL, N4BP2L1, GALNT3, KCNA6, STIM2, SUCO, CYLD, DLX2, MGAT3, ATP6V0D2, PAGE2B, TLR1, GPR83, AFAP1, PIBF1, PLPP4, QPCTL, DCX, TMEM54, TEDC2, RBM26, GIMAP8, NDUFA8, SSU72, PRXL2B, SINHCAF, ZCCHC18, SUV39H1, MRPL41, PTPRO, DPY19L3, PLD1, TMEM255A, GM2A, MTMR12, AKAP11, OPN3, ADRB1, PCDH9, NAALAD2, ZNF749, CADM3, PDGFC, SLC6A12, GSTM2, ACSS1, RPP25, ALDH4A1, MLANA, LPAR1, KDM1A, ST6GAL1, MYO16, CNTNAP3, ACRBP, XRN1, EFCAB13, IRX5, NXPH1, TLE1, FBLN5, TMX3, PLEKHA5, PER3, INTS6L, MEGF11, ANGPTL7, CELSR1, EDNRA, RAB3A, BLOC1S2, GFRA1, INPP5F, REPS2, AMD1, RABL6, FGL1, MAP10, BIK, FBN3, DENND11, SHTN1, CHRNB4, FAM117B, DPYSL3, IRX6, KLF9, DIXDC1, GPR153, KIAA0825, FOXN2, ZFR, AK5, SLFN13, CDO1, ACSF2, TNFRSF11A, RIC1, CHST15, SYT1, RPGR, CMIP, BMP8A, HOXB3, ROCK1, TSHZ2, GPCPD1, ZNF780B, KIF1A, NECAB2, SMPD2, COX6A1, FERMT3, KLF17, SLC14A1, EBP, TSC22D1, ADAMTS3, ZNF703, PDE4DIP, TIMM50, ZKSCAN8, CAV2, FAM167A, MBLAC2, SLC25A53, GPC6, CCDC152, DLX1, REP15, ACTN1, PHLDB1, RIMS4, RCBTB1, CTSA, DRAM1, PCDHB10, IFT88, CBL, ELK3, STK10, KCNJ10, MBLAC1, CDH2, HOMER3, ASIP, BAMBI, ERP27, GABRQ, HS6ST2, LYN, ALAS1, DCP2, DLC1, CDH10, GADL1, SPATS1, NSA2, MBTD1, USP35, PRSS35, CFAP184, FAM78B, RGPD1, APOC1, SPRY3, DPYD, KCNQ5, FAM131B, PPARD, CTRB2, NCKAP5L, CALN1, SLC38A11, YTHDC2, PKMYT1, AS3MT, ZCCHC24, PLEKHA6, SLC5A12, ANKRD45, TSPAN10, CLN6, ARNT2, USF2, GREB1, KDM7A, SC5D, PIGZ, CCDC90B, EYA1, AXL, VWA2, PCDHB14, CPEB1, TMEM123, PAEP, COPG1, PAGE1, HSPB8, NECAB3, TEX11, NCBP2AS2, CDH1, PGAP6, ALDH1A1, ARHGEF6, MOSMO, ZFP14, OR2L13, NHSL1, SLC24A4, TXNDC15, SGCB, FAHD2A, TEKT3, SLC45A2, SPTBN4, MBNL1, MTMR6, CTDSPL, COMTD1, TUBB2A, USP34, SPOP, SMAD4, SFRP1, AGPAT3, STAG2, MFSD2A, SH2D1B, PLOD2, LGR4, PRICKLE3, TMEM167A, ITPKB, SNORC, BRWD3, SPIRE2, CEP120, CASS4, IGFL4, ARHGEF4, SCRG1, VASH1, YPEL1, PEPD, RASGEF1C, B3GALT1, GET3, DNASE2B, NR3C1, SIGLEC11, TUBA1C, LRRTM4, UMODL1, HHAT, SLC39A11, TNFAIP3, RETSAT, RAP1GDS1, FNDC8, USP28, OSBPL10, COL9A1, PLEKHA2, FAM180B, ARMC12, NAB1, AMN1, PSMD2, STAMBPL1, INSYN2B, ILDR2, MSRB2, HOXC12, KIF3C, SLC25A38, MPHOSPH8, C3AR1, FHDC1, MTX3, SCIMP, MEGF9, KCNIP3, POLR3G, ARHGAP32, MCRIP2, TFEC, CCDC39
Column: 13046_2022_2584_MOESM21_ESM.xlsx-Table_S2a-Additional_file_21_Table_S2a_PCSK9_associated_DEGs_in_primary_melanoma
Caption: and high-risk fatality (Additional file 1: Fig. S1a). A set of DEGs (n = **21**)  Additional file 21: Table S2. PCSK9 associated DEGs in primary melanoma

Genes (10): PNMA6A, CYB5R1, ZNF618, VPS53, KIT, PLEKHA5, TUBB2A, TUBA1C, SLC27A4, ALDH4A1
Column: 13046_2022_2584_MOESM21_ESM.xlsx-Table_S2b-Additional_file_21_Table_S2b_SigPCSK9NW_component_genes
Caption: and high-risk fatality (Additional file 1: Fig. S1a). A set of DEGs (n = **21**)  Additional file 21: Table S2. PCSK9 associated DEGs in primary melanoma

Genes (35): TNFRSF9, OMG, SGK1, GAS6, TBC1D9, FCGR2B, LDHD, EPHA5, CA3, CNR2, MIGA1, EDA2R, F7, LBP, IFNG, ARG1, IL33, LOXL1, GPX3, TENM4, ITGA6, AGAP2, GARNL3, DAPK1, CD8A, SCN1A, SLC4A4, GIMAP7, DPP4, SERPINB8, CYP27A1, CD5L, SELP, SLCO2A1, CD274
Column: 13046_2022_2584_MOESM25_ESM.xlsx-Table_S6-Additional_file_25_Table_S6_Evaluation_of_the_biomarker_values_of_Overlap36_component_genes_in_predicting_tumor_immune_evasion
Caption: component genes show predictive potential for tumor immune evasion in multiple cohorts (Additional file **25**)  Additional file 25: Table S6. Evaluation of the biomarker values of Overlap36 component genes in predicting tumor immune evasion

Genes (11): CD274, CD96, PDCD1LG2, CSF1R, CD244, TGFB1, LAG3, PDCD1, CTLA4, IL10, TIGIT
Column: 13046_2022_Article_2584.nxml--Human_Gene
Caption: While the above evidence suggests an increase in immune activities in B16 D**3**  Upregulations of immune checkpoints in D374Y tumorsCD244CD274CD96CSF1RCTLA4IL10LAG3PDCD1PDCD1LG2TGFB1TIGIT

Genes (142): C1QA, DENND1C, XCR1, KCNA3, ZAP70, HCST, IL15, ITGAX, CYBB, P2RY13, CD8A, FASLG, IL18R1, TNFRSF1B, TAP2, CD101, LY86, ZBP1, TRAF1, CD74, GRAP2, GZMK, PARP14, IL16, CXCR6, CD247, GLIS2, ITGAL, PREX1, SAMSN1, GIMAP7, RASGRP1, TAPBP, CD3E, LSP1, B2M, DOK3, VCAM1, CARD11, GZMA, AMHR2, IL18RAP, SASH3, TMEM140, AXL, ICOS, TAGAP, SERPING1, ALOX5, LRRC25, LST1, TMEM119, GPR132, PIK3CG, TRAFD1, TAP1, CD27, CD40, CCL5, CYTH4, CD5, DNASE1L3, UBASH3A, NKG7, CD3D, SH2D1A, PRDM1, SLAMF6, IRF8, CORO1A, CD8B, NLRC5, ACP5, TBC1D10C, GBP4, PSME1, BIRC3, EOMES, MPEG1, FGR, TNFRSF9, IL12RB1, C2, ITK, EPSTI1, FGL2, RUNX3, KHNYN, TLR8, RHOF, TTC16, IRF1, IL10RA, CD2, CCL4, STAT1, PSMB9, PLD4, GNGT2, GDF10, CD7, CCR7, ARHGAP4, CD53, CD48, PTPRCAP, IL2RA, CTLA4, FGD3, RASSF5, CXCL9, LILRB1, CST7, IKZF1, CD6, CD84, IL15RA, PRF1, DPEP1, AOAH, EVI2B, GSDMD, CMKLR1, IL21R, CD274, LCK, P2RY10, CD69, IL2RG, IL18BP, STAT4, PLD2, VWA5A, NPL, SKAP1, FLT3LG, IL2RB, KLRD1, GMFG, APOC1, APOBEC1, CD3G
Column: 13046_2022_2584_MOESM27_ESM.xlsx-Table_S8-Supplementary_Table_S7_D374Y_DEGs_with_potential_contributions_to_response_to_ICB_therapy
Caption: mouse DEGs. A total of n = 143 genes were identified (see Additional file **27**)  Additional file 27: Table S8. D374Y DEGs (n = 143) associated with T cell dysfunction

Paper: PMC9806914
